Source: Rummagene, which extracts columns of genes from supplementary tables. Genes are given as human symbols even where the study used another organism, and not in the table's order.

Genes (10): TLR1, TLR9, TLR4, IL6, TLR2, TLR3, TLR5, TLR6, TLR7, TLR8
Column: ar3034.nxml--Gene_name
Caption: by β-actin. The information on primers, products and annealing temperatures were depicted in Table **1**  Information of primers for conventional PCR and Real-time PCRTLR1TLR2TLR3TLR4TLR5TLR6TLR7TLR8TLR9TNF-αIL-6IFN-γIFN-ββ-actingfp

Paper: PMC2911891
